Source: Rummagene, which extracts columns of genes from supplementary tables. Genes are given as human symbols even where the study used another organism, and not in the table's order.

Genes (91): LHX6 GSN ZBTB26 AK8 WDR5 SURF6 MED22 NOTCH1 GPR21 SURF2 DNLZ ZBTB6 GBGT1 RPL35 LHX3 SURF1 MAPKAP1 DIPK1B SCAI MORN5 GOLGA1 INPP5E MYMK ZBTB34 GAPVD1 PPP1R26 FAM163B GFI1B GPSM1 REXO4 NACC2 MRRF CNTRL NEK6 ADAMTSL2 RAB14 PPP6C RALGDS LHX2 VAV2 PHF19 UBAC1 ENTR1 KCNT1 C5 AGPAT2 STRBP PMPCA STOM DAB2IP SLC2A6 RC3H2 COL5A1 SLC2A8 FBXW2 EGFL7 CAMSAP1 HSPA5 SEC16A SURF4 OLFML2A CARD9 PSMB7 SNAPC4 NR6A1 NDUFA8 PBX3 PTGS1 TTLL11 ADGRD2 MVB12B NR5A1 RABEPK CACFD1 RALGPS1 TSC1 MRPS2 PDCL RABGAP1 BRD3 SARDH ZBTB43 ANGPTL2 CEL ADAMTS13 RBM18 DBH DENND1A PSMD5 RPL7A GTF3C5
Column: 41598_2017_9765_MOESM2_ESM.xls-Sheet1-Unnamed_78
Caption: containing all the data used to prepare this figure is found in Supplementary Table **2**  Supplementary Table 2

Genes (95): LHX6 SURF2 SCAI STOM ARPC5L GOLGA1 MAPKAP1 FAM163B MVB12B TSC1 RALGDS RXRA C5 ADGRD2 MRPS2 LHX3 STRBP BRD3 MORN5 REXO4 GAPVD1 INPP5E NOTCH1 ZBTB34 RABGAP1 ZBTB26 PHF19 CARD9 AGPAT2 GPSM1 SURF4 HSPA5 WDR5 LHX2 ADAMTS13 VAV2 MYMK GPR21 DNLZ PSMB7 SNAPC4 SEC16A QSOX2 PSMD5 FBXW2 RAB14 ANGPTL2 SURF1 SLC2A6 PDCL NR6A1 UBAC1 ADAMTSL2 PPP6C RPL35 CRB2 GTF3C5 ZBTB6 PPP1R26 ZBTB43 NR5A1 NACC2 SURF6 DENND1A OLFML2A DBH ENTR1 COL5A1 CAMSAP1 MRRF NEK6 AK8 CACFD1 DAB2IP CNTRL PBX3 TRAF1 KCNT1 GFI1B RALGPS1 RABEPK PMPCA RBM18 NDUFA8 DIPK1B MED22 GBGT1 TTLL11 GSN OLFM1 PTGS1 EGFL7 RC3H2 RPL7A SARDH
Column: 41598_2017_9765_MOESM2_ESM.xls-Sheet1-Unnamed_79
Caption: containing all the data used to prepare this figure is found in Supplementary Table **2**  Supplementary Table 2

Genes (88): CAMSAP1 PPP6C TTLL11 CNTRL RALGDS STOM MRRF RABEPK NEK6 MAPKAP1 ARPC5L RABGAP1 ENTR1 FBXW2 SURF2 RBM18 RC3H2 ADAMTSL2 DAB2IP PTGS1 ZBTB26 PDCL GFI1B SCAI DIPK1B TSC1 GOLGA1 EGFL7 LHX3 MED22 NOTCH1 PBX3 PMPCA MORN5 CARD9 DENND1A MYMK ANGPTL2 GAPVD1 MVB12B ZBTB6 RPL7A GPSM1 TRAF1 NACC2 PSMB7 AGPAT2 BRD3 CRB2 GTF3C5 LHX6 FAM163B SURF1 REXO4 CACFD1 RXRA VAV2 GPR21 OLFML2A C5 SURF4 DBH STRBP SLC2A6 NR5A1 QSOX2 KCNT1 ADGRD2 ADAMTS13 UBAC1 CEL INPP5E PSMD5 SARDH NDUFA8 HSPA5 PPP1R26 SNAPC4 GBGT1 SEC16A RAB14 SURF6 GSN OLFM1 LHX2 AK8 WDR5 COL5A1
Column: 41598_2017_9765_MOESM2_ESM.xls-Sheet1-Unnamed_80
Caption: containing all the data used to prepare this figure is found in Supplementary Table **2**  Supplementary Table 2

Genes (91): GFI1B RPL35 ZBTB26 PTGS1 DIPK1B TSC1 NR5A1 CRB2 GAPVD1 OLFML2A STOM MRPS2 PDCL SEC16A KCNT1 LHX6 CEL RALGDS PSMD5 RXRA ENTR1 RALGPS1 MORN5 GSN CACFD1 RAB14 SURF4 ADAMTSL2 SLC2A6 GTF3C5 TTLL11 DAB2IP RABGAP1 ADAMTS13 NACC2 UBAC1 PPP6C PMPCA ZBTB6 MED22 DENND1A TRAF1 REXO4 PBX3 QSOX2 RC3H2 GBGT1 SARDH ZBTB34 ZBTB43 NDUFA8 OLFM1 EGFL7 VAV2 SURF6 NEK6 CAMSAP1 WDR5 SURF2 C5 HSPA5 GOLGA1 PSMB7 ANGPTL2 RBM18 SCAI AGPAT2 SURF1 MAPKAP1 MVB12B PPP1R26 CARD9 FAM163B BRD3 MYMK COL5A1 INPP5E CNTRL AK8 RPL7A LHX2 SNAPC4 GPSM1 STRBP FBXW2 NOTCH1 PHF19 GPR21 ADGRD2 MRRF DBH
Column: 41598_2017_9765_MOESM2_ESM.xls-Sheet1-Unnamed_81
Caption: containing all the data used to prepare this figure is found in Supplementary Table **2**  Supplementary Table 2

Genes (82): ARPC5L ANGPTL2 SURF4 LHX2 PTGS1 RBM18 GAPVD1 ZBTB34 DIPK1B AK8 NOTCH1 ZBTB43 EGFL7 WDR5 GBGT1 GOLGA1 C5 REXO4 SCAI FAM163B QSOX2 STOM GPSM1 PPP6C ADAMTS13 TTLL11 SLC2A6 CNTRL MRRF SNAPC4 TRAF1 DENND1A VAV2 DAB2IP RALGDS PSMB7 SEC16A KCNT1 LHX6 SURF1 GPR21 ADAMTSL2 COL5A1 MVB12B CACFD1 TSC1 PBX3 CARD9 SARDH DNLZ RABGAP1 UBAC1 LHX3 MYMK AGPAT2 STRBP ADGRD2 GFI1B CEL ZBTB26 INPP5E OLFML2A BRD3 CRB2 FBXW2 PDCL ZBTB6 NEK6 RC3H2 NACC2 DBH OLFM1 HSPA5 CAMSAP1 RABEPK GTF3C5 PMPCA GSN MAPKAP1 PSMD5 RXRA RALGPS1
Column: 41598_2017_9765_MOESM2_ESM.xls-Sheet1-Unnamed_82
Caption: containing all the data used to prepare this figure is found in Supplementary Table **2**  Supplementary Table 2

Genes (93): GSN ENTR1 PTGS1 RABEPK PBX3 C5 LHX2 QSOX2 ADGRD2 LHX6 NDUFA8 FAM163B COL5A1 OLFM1 RC3H2 REXO4 VAV2 AGPAT2 DAB2IP TRAF1 LHX3 MAPKAP1 PDCL SNAPC4 OLFML2A SURF4 SLC2A6 RPL7A WDR5 RPL35 DBH NACC2 RAB14 GFI1B CACFD1 RXRA CAMSAP1 TSC1 GOLGA1 NOTCH1 SARDH EGFL7 MORN5 RBM18 NR5A1 SURF6 SURF1 MRRF ANGPTL2 SEC16A NEK6 ZBTB43 PHF19 ZBTB6 GPR21 UBAC1 ARPC5L PMPCA GAPVD1 STOM GTF3C5 DIPK1B GBGT1 SCAI STRBP ZBTB34 GPSM1 ADAMTS13 TTLL11 CRB2 ADAMTSL2 CNTRL SURF2 MRPS2 PSMB7 INPP5E KCNT1 RALGDS HSPA5 DENND1A ZBTB26 CARD9 FBXW2 BRD3 PSMD5 MYMK PPP6C MED22 MVB12B NR6A1 PPP1R26 AK8 RABGAP1
Column: 41598_2017_9765_MOESM2_ESM.xls-Sheet1-Unnamed_83
Caption: containing all the data used to prepare this figure is found in Supplementary Table **2**  Supplementary Table 2

Genes (97): ZBTB26 SNAPC4 DNLZ CAMSAP1 LHX3 HSPA5 STOM ANGPTL2 NACC2 NEK6 GFI1B OLFM1 RABEPK NOTCH1 AK8 CUTA VAV2 DBH MRRF TRAF1 SURF4 COL5A1 STRBP OLFML2A LHX2 DIPK1B SURF2 MVB12B STKLD1 ZBTB43 CRB2 C5 TSC1 PTGS1 UBAC1 EGFL7 RBM18 CARD9 MYMK SCAI PPP6C AGPAT2 SLC2A6 INPP5E LHX6 PSMD5 DAB2IP RPL35 CEL GOLGA1 PMPCA GAPVD1 PDCL RPL7A SEC16A PBX3 RALGDS MRPS2 FBXW2 PSMB7 FAM163B SURF1 QSOX2 CNTRL RALGPS1 PHF19 ADAMTS13 GSN RABGAP1 KCNT1 ZBTB34 RXRA BRD3 LMX1B NDUFA8 ZBTB6 TTLL11 DENND1A MED22 RC3H2 GARNL3 GPR21 REXO4 ARPC5L PPP1R26 MORN5 RAB14 SURF6 WDR5 SARDH GPSM1 MAPKAP1 CACFD1 ADAMTSL2 ENTR1 GBGT1 ADGRD2
Column: 41598_2017_9765_MOESM2_ESM.xls-Sheet1-Unnamed_84
Caption: containing all the data used to prepare this figure is found in Supplementary Table **2**  Supplementary Table 2

Genes (94): CUTA PTGS1 CARD9 STKLD1 FAM163B RPL35 TTLL11 TSC1 SCAI PMPCA UBAC1 NEK6 GFI1B C5 RALGPS1 QSOX2 GSN PSMD5 LHX3 DAB2IP RABEPK LHX6 STOM COL5A1 PPP6C FBXW2 DBH AGPAT2 SARDH RPL7A NDUFA8 REXO4 AK8 GARNL3 CEL SEC16A WDR5 OLFML2A MRPS2 RBM18 EGFL7 MED22 RAB14 ZBTB26 ARPC5L MVB12B GBGT1 ZBTB6 MRRF RC3H2 MAPKAP1 ADAMTSL2 PBX3 SNAPC4 CNTRL PSMB7 PHF19 GTF3C5 STRBP RXRA PPP1R26 SURF4 MYMK CACFD1 MORN5 DNLZ RABGAP1 SURF6 CAMSAP1 CRB2 SURF1 GPSM1 NOTCH1 DIPK1B HSPA5 GOLGA1 LHX2 BRD3 GAPVD1 GPR21 OLFM1 SLC2A6 TRAF1 ANGPTL2 LMX1B ADAMTS13 DENND1A PDCL KCNT1 INPP5E VAV2 RALGDS NACC2 SURF2
Column: 41598_2017_9765_MOESM2_ESM.xls-Sheet1-Unnamed_85
Caption: containing all the data used to prepare this figure is found in Supplementary Table **2**  Supplementary Table 2

Genes (96): OLFM1 CACFD1 OLFML2A NDUFA8 VAV2 CUTA C5 RBM18 SLC2A6 GARNL3 MORN5 CEL FAM163B SURF6 STKLD1 CARD9 GPSM1 NR6A1 SURF1 GBGT1 DIPK1B GFI1B ADGRD2 LHX6 DNLZ ENTR1 SCAI AK8 RABEPK NACC2 ADAMTSL2 TRAF1 FBXW2 UBAC1 COL5A1 CAMSAP1 MRRF ZBTB26 MAPKAP1 KCNT1 LHX3 LMX1B RALGPS1 MVB12B TTLL11 NEK6 SEC16A RALGDS SARDH TSC1 REXO4 RABGAP1 ANGPTL2 CRB2 PDCL MRPS2 SURF4 DENND1A HSPA5 PMPCA GTF3C5 PPP6C SURF2 WDR5 RXRA INPP5E DAB2IP GOLGA1 RPL7A GPR21 RAB14 STOM RPL35 NOTCH1 PHF19 EGFL7 PSMD5 PPP1R26 LHX2 SNAPC4 MED22 PSMB7 PBX3 ADAMTS13 DBH CNTRL STRBP GSN MYMK NR5A1 QSOX2 GAPVD1 AGPAT2 BRD3 RC3H2 PTGS1
Column: 41598_2017_9765_MOESM2_ESM.xls-Sheet1-Unnamed_86
Caption: containing all the data used to prepare this figure is found in Supplementary Table **2**  Supplementary Table 2

Genes (105): GFI1B ENTR1 GOLGA1 FBXW2 GTF3C5 RPL7A SLC2A6 MVB12B NR5A1 RPL35 SARDH DIPK1B DPM2 RXRA DBH PHF19 ARPC5L COL5A1 MAPKAP1 ADAMTSL2 PBX3 AK1 ANGPTL2 NOTCH1 NACC2 MYMK VAV2 PTGS1 CAMSAP1 TTLL11 NR6A1 CARD9 SEC16A HSPA5 UBAC1 SURF6 MRRF PSMD5 FAM163B MRPS2 GAPVD1 ZBTB34 SNAPC4 DAB2IP RABGAP1 CRB2 GARNL3 CEL ZBTB26 RC3H2 QSOX2 SLC2A8 NDUFA8 STRBP SCAI MED22 PMPCA ZBTB43 LHX3 RBM18 LMX1B TRAF1 LHX2 REXO4 SURF1 ADGRD2 KCNT1 OLFM1 PPP6C RABEPK PPP1R26 SURF4 ST6GALNAC4 BRD3 GSN RAB14 TSC1 DENND1A INPP5E PSMB7 CACFD1 C5 SURF2 GPR21 WDR5 ST6GALNAC6 PDCL EGFL7 STOM ENG GBGT1 FPGS GPSM1 AGPAT2 NEK6 CDK9 RALGPS1 STKLD1 LHX6 DNLZ OLFML2A AK8 RALGDS ADAMTS13 CNTRL
Column: 41598_2017_9765_MOESM2_ESM.xls-Sheet1-Unnamed_87
Caption: containing all the data used to prepare this figure is found in Supplementary Table **2**  Supplementary Table 2

Genes (141): USF1 SURF6 CFAP45 QSOX2 PCP4L1 INPP5E SARDH BRD3 ENTR1 GARNL3 AGPAT2 PBX3 PEX19 ADAMTS4 GPSM1 SCAI MRPS2 REXO4 UFC1 STOM MORN5 CASQ1 ARPC5L ZBTB26 PPP6C RXRA PSMB7 PMPCA SURF4 GPR21 LHX6 ZBTB34 ACKR1 NECTIN4 SDHC GAPVD1 AK8 STRBP CNTRL PEA15 CCDC180 CEL RORC PSMB4 PSMD5 GBGT1 SEC16A VSIG8 KCNT1 NOTCH1 DCAF8 PHF19 OLFML2A STKLD1 GFI1B NR6A1 PTGS1 DBH ZBTB43 NACC2 DAB2IP RALGDS S100A10 CAMSAP1 CUTA TAGLN2 DEDD FCER1G DNLZ TRAF1 HSPA5 CELF3 RPL7A DENND1A RC3H2 CARD9 NEK6 SNAPC4 PPP1R26 RABEPK POGZ COL5A1 PDCL GTF3C5 MVB12B CACFD1 TUFT1 LHX2 C5 ADGRD2 NIT1 OLFM1 SLC2A6 DIPK1B RALGPS1 KCNJ9 IGSF9 FAM163B LMX1B MYMK UBAC1 GOLGA1 CRB2 FBXW2 RABGAP1 LHX3 CFAP126 SURF1 MED22 SNX27 MPZ GSN DUSP23 TSC1 MRRF KCNJ10 TDRKH ANGPTL2 USP21 PPOX CGN F11R B4GALT3 MAPKAP1 EGFL7 ADAMTSL2 NDUFA8 ARHGAP30 VAV2 WDR5 TOMM40L NDUFS2 NR1I3 RBM18 SURF2 SLC2A8 MRPL9 RAB14 TTLL11 CADM3 ADAMTS13
Column: 41598_2017_9765_MOESM2_ESM.xls-Sheet1-Unnamed_88
Caption: containing all the data used to prepare this figure is found in Supplementary Table **2**  Supplementary Table 2

Genes (100): DENND1A NR6A1 CACFD1 STOM TRAF1 GBGT1 SURF1 LHX3 SEC16A TTLL11 PPP1R26 RALGPS1 RABGAP1 ADAMTS13 CUTA GPSM1 ZBTB43 GARNL3 AGPAT2 LHX6 PPP6C RPL7A ANGPTL2 MORN5 PTGS1 NOTCH1 SLC2A8 ADAMTSL2 RAB14 MAPKAP1 CEL CNTRL LHX2 ADGRD2 AK8 KCNT1 TSC1 STRBP COL5A1 MVB12B CARD9 BRD3 HSPA5 PSMD5 OLFML2A GPR21 PSMB7 SARDH NACC2 ZBTB34 FAM163B UBAC1 SCAI ZBTB6 OLFM1 WDR5 RABEPK DBH SURF6 GAPVD1 INPP5E PBX3 DAB2IP QSOX2 RALGDS SURF4 DIPK1B SLC2A6 FBXW2 RC3H2 MYMK PHF19 MED22 RXRA GTF3C5 SNAPC4 CRB2 MRRF RBM18 PMPCA CCDC180 GOLGA1 GFI1B SURF2 NDUFA8 NEK6 STKLD1 DNLZ MRPS2 ENTR1 EGFL7 PDCL GSN REXO4 VAV2 C5 CAMSAP1 LMX1B ZBTB26 ARPC5L
Column: 41598_2017_9765_MOESM2_ESM.xls-Sheet1-Unnamed_89
Caption: containing all the data used to prepare this figure is found in Supplementary Table **2**  Supplementary Table 2

Genes (98): SNAPC4 OLFM1 DBH ZBTB26 ENTR1 GTF3C5 OLFML2A CUTA MORN5 ADAMTS13 HSPA5 SURF4 VAV2 RBM18 SLC2A8 GARNL3 TSC1 SURF1 INPP5E FBXW2 GAPVD1 LHX3 LHX2 RPL7A GPR21 WDR5 NEK6 GSN RABEPK SEC16A PSMD5 MED22 CACFD1 RXRA ADGRD2 CNTRL AGPAT2 STOM UBAC1 SLC2A6 CEL DNLZ GBGT1 EGFL7 RPL35 MRPS2 ARPC5L LHX6 PTGS1 GFI1B REXO4 ADAMTSL2 STKLD1 PBX3 LMX1B COL5A1 RABGAP1 BRD3 PSMB7 RAB14 CRB2 RALGDS AK8 SCAI CARD9 RALGPS1 ZBTB34 DAB2IP MAPKAP1 FAM163B TTLL11 DIPK1B NACC2 NOTCH1 RC3H2 SURF2 CAMSAP1 DENND1A GOLGA1 ANGPTL2 C5 STRBP QSOX2 SURF6 MRRF ZBTB43 TRAF1 SARDH PPP1R26 NDUFA8 PMPCA KCNT1 GPSM1 PHF19 MVB12B PDCL MYMK PPP6C
Column: 41598_2017_9765_MOESM2_ESM.xls-Sheet1-Unnamed_90
Caption: containing all the data used to prepare this figure is found in Supplementary Table **2**  Supplementary Table 2

Genes (97): DENND1A ZBTB26 SURF4 CNTRL RC3H2 FAM163B RXRA SURF6 WDR5 ADAMTSL2 VAV2 PSMD5 ARPC5L CRB2 SCAI GPR21 DNLZ RPL35 RPL7A LHX6 GPSM1 AGPAT2 INPP5E GFI1B PPP1R26 STKLD1 CACFD1 ADGRD2 ZBTB34 REXO4 PMPCA CUTA PBX3 COL5A1 NACC2 LHX2 BRD3 RALGPS1 CEL SLC2A8 QSOX2 TTLL11 RBM18 MYMK STRBP CAMSAP1 EGFL7 NDUFA8 PSMB7 SARDH STOM OLFML2A MRRF TRAF1 SNAPC4 LHX3 CRB3 SLC2A6 PTGS1 PPP6C TSC1 RABEPK SURF1 FBXW2 DBH DIPK1B KCNT1 PDCL ZBTB6 RAB14 AK8 MORN5 DAB2IP ADAMTS13 MRPS2 GSN CARD9 OLFM1 MED22 GBGT1 UBAC1 RABGAP1 ZBTB43 RALGDS GOLGA1 NOTCH1 LMX1B PHF19 NEK6 SEC16A ENTR1 SURF2 MVB12B GARNL3 ANGPTL2 MAPKAP1 C5
Column: 41598_2017_9765_MOESM2_ESM.xls-Sheet1-Unnamed_91
Caption: containing all the data used to prepare this figure is found in Supplementary Table **2**  Supplementary Table 2

Genes (97): CUTA SNAPC4 SARDH ADAMTSL2 SURF6 CRB2 FAM163B RBM18 PTGS1 DAB2IP NEK6 KCNT1 MYMK REXO4 NR6A1 MORN5 GBGT1 HSPA5 WDR5 NR5A1 OLFML2A STOM ENTR1 RALGPS1 SLC2A6 ZBTB26 TSC1 PSMD5 DENND1A GOLGA1 ZBTB6 GFI1B AK8 MAPKAP1 MVB12B RPL7A COL5A1 UBAC1 AGPAT2 LMX1B PBX3 RPL35 GPR21 QSOX2 LHX2 TRAF1 C5 SURF4 PPP6C PMPCA EGFL7 RABEPK RALGDS CACFD1 SLC2A8 INPP5E ADAMTS13 STKLD1 GSN GARNL3 GPSM1 NOTCH1 ANGPTL2 CNTRL MRPS2 RXRA RABGAP1 ADGRD2 NDUFA8 MRRF RC3H2 DNLZ NACC2 PHF19 SCAI MED22 TTLL11 SURF1 CAMSAP1 PPP1R26 LHX3 GAPVD1 LHX6 RAB14 DBH OLFM1 BRD3 CEL FBXW2 PDCL PSMB7 CARD9 VAV2 SURF2 SEC16A STRBP DIPK1B
Column: 41598_2017_9765_MOESM2_ESM.xls-Sheet1-Unnamed_92
Caption: containing all the data used to prepare this figure is found in Supplementary Table **2**  Supplementary Table 2

Genes (100): PSMB7 PPP1R26 SURF6 ZBTB6 ZBTB26 TRAF1 STOM QSOX2 CNTRL ADAMTSL2 SNAPC4 ADGRD2 STRBP OLFML2A MED22 ANGPTL2 MVB12B RBM18 TSC1 SLC2A8 ENTR1 GFI1B RAB14 DBH RALGPS1 KCNT1 SEC16A UBAC1 RABEPK CACFD1 PBX3 ARPC5L PHF19 CARD9 REXO4 HSPA5 SURF1 ZBTB43 RPL35 GBGT1 SCAI EGFL7 NOTCH1 DENND1A GSN COL5A1 LHX6 TTLL11 VAV2 GPR21 PDCL ADAMTS13 PSMD5 GOLGA1 GARNL3 PMPCA PTGS1 INPP5E FAM163B LMX1B DNLZ MAPKAP1 CAMSAP1 MORN5 NEK6 BRD3 AK8 NACC2 MRPS2 FBXW2 DIPK1B RABGAP1 RXRA LHX2 NR6A1 NDUFA8 GAPVD1 LHX3 CRB2 SURF4 RALGDS C5 RC3H2 GPSM1 SURF2 DAB2IP MRRF MYMK PPP6C GTF3C5 WDR5 CUTA STKLD1 ZBTB34 RPL7A SARDH AGPAT2 SLC2A6 OLFM1 CEL
Column: 41598_2017_9765_MOESM2_ESM.xls-Sheet1-Unnamed_93
Caption: containing all the data used to prepare this figure is found in Supplementary Table **2**  Supplementary Table 2

Genes (96): VAV2 DENND1A PSMD5 PSMB7 ADAMTSL2 BRD3 CACFD1 KCNT1 STKLD1 CRB2 ANGPTL2 PDCL WDR5 SLC2A6 DNLZ NOTCH1 RPL35 RALGDS MORN5 GARNL3 SARDH NACC2 CAMSAP1 INPP5E SNAPC4 RABEPK STRBP MRPS2 OLFML2A PHF19 ZBTB26 PPP1R26 PBX3 MYMK EGFL7 LHX6 GPSM1 RC3H2 LHX2 TTLL11 DIPK1B RABGAP1 REXO4 DBH SURF4 PMPCA RXRA LMX1B RALGPS1 AGPAT2 TRAF1 SURF6 MVB12B AK8 GBGT1 GOLGA1 CEL MAPKAP1 STOM ADGRD2 MED22 ADAMTS13 RBM18 ENTR1 UBAC1 GAPVD1 RAB14 RPL7A NDUFA8 CUTA GSN GTF3C5 NEK6 C5 SEC16A FAM163B LHX3 TSC1 ZBTB34 ZBTB6 GFI1B QSOX2 SURF1 COL5A1 MRRF DAB2IP HSPA5 PPP6C SCAI SLC2A8 ZBTB43 OLFM1 CNTRL CARD9 FBXW2 PTGS1
Column: 41598_2017_9765_MOESM2_ESM.xls-Sheet1-Unnamed_94
Caption: containing all the data used to prepare this figure is found in Supplementary Table **2**  Supplementary Table 2

Genes (98): NDUFA8 SARDH PMPCA RALGDS AK8 GARNL3 ANGPTL2 MAPKAP1 NEK6 LHX3 CARD9 DENND1A ARPC5L SLC2A8 GPR21 MED22 MRRF RALGPS1 DNLZ CAMSAP1 UBAC1 RAB14 SEC16A PPP6C COL5A1 RXRA MYMK PBX3 LHX2 ZBTB43 TSC1 CEL SCAI RC3H2 PSMB7 SURF4 VAV2 OLFML2A GPSM1 PTGS1 QSOX2 CACFD1 OLFM1 ADAMTS13 STOM PSMD5 TRAF1 DIPK1B STKLD1 INPP5E AGPAT2 RPL35 PDCL REXO4 SNAPC4 SLC2A6 CNTRL GSN PPP1R26 SURF2 MORN5 RPL7A HSPA5 RBM18 GOLGA1 MRPS2 GTF3C5 LHX6 TTLL11 DAB2IP DBH FAM163B KCNT1 SURF1 NACC2 CRB2 ADAMTSL2 PHF19 WDR5 NR5A1 RABEPK MVB12B ZBTB34 ZBTB26 ADGRD2 EGFL7 C5 BRD3 STRBP FBXW2 NOTCH1 GBGT1 RABGAP1 GFI1B GAPVD1 SURF6 LMX1B CUTA
Column: 41598_2017_9765_MOESM2_ESM.xls-Sheet1-Unnamed_95
Caption: containing all the data used to prepare this figure is found in Supplementary Table **2**  Supplementary Table 2

Genes (91): MRRF RABEPK ZBTB34 ZBTB26 PSMD5 MRPS2 UBAC1 NDUFA8 PPP1R26 SURF1 SLC2A8 RPL7A HSPA5 RC3H2 GFI1B NR5A1 CRB2 REXO4 RXRA QSOX2 MYMK DENND1A ZBTB43 SNAPC4 RPL35 EGFL7 SCAI GAPVD1 COL5A1 LHX2 VAV2 DIPK1B OLFM1 DBH PBX3 PPP6C RAB14 ANGPTL2 ZBTB6 RALGDS RBM18 RALGPS1 INPP5E OLFML2A FAM163B CARD9 TSC1 SEC16A PTGS1 CACFD1 ADGRD2 AK8 GSN SLC2A6 SURF2 PHF19 WDR5 MORN5 TTLL11 GPR21 C5 LHX3 MAPKAP1 NEK6 MED22 MVB12B NACC2 RABGAP1 PDCL PMPCA SURF4 CNTRL SARDH CAMSAP1 SURF6 STOM PSMB7 NOTCH1 FBXW2 ADAMTSL2 GPSM1 KCNT1 ADAMTS13 GTF3C5 AGPAT2 GOLGA1 BRD3 LHX6 GBGT1 TRAF1 STRBP
Column: 41598_2017_9765_MOESM2_ESM.xls-Sheet1-Unnamed_96
Caption: containing all the data used to prepare this figure is found in Supplementary Table **2**  Supplementary Table 2

Genes (99): PPP6C LHX2 NACC2 ADAMTS13 CNTRL RPL35 SURF1 LMX1B SARDH LHX6 CUTA NR5A1 CRB2 PSMD5 GSN C5 NDUFA8 DNLZ RBM18 CARD9 VAV2 SURF6 PBX3 ADAMTSL2 EGFL7 SEC16A UBAC1 GFI1B OLFML2A SURF2 PTGS1 RAB14 AK8 ZBTB34 HSPA5 NOTCH1 GBGT1 LHX3 MVB12B PHF19 ZBTB26 SLC2A6 WDR5 DIPK1B RABEPK PDCL MAPKAP1 QSOX2 SLC2A8 MED22 BRD3 SURF4 MORN5 MRRF FBXW2 ANGPTL2 OLFM1 DBH RALGPS1 PPP1R26 PMPCA CEL REXO4 INPP5E PSMB7 RABGAP1 ZBTB6 RXRA GTF3C5 TTLL11 GARNL3 TSC1 GAPVD1 DAB2IP ARPC5L MRPS2 KCNT1 GOLGA1 RC3H2 ZBTB43 ALLC ENTR1 MYMK GPSM1 CAMSAP1 ADGRD2 TRAF1 STOM GPR21 NR6A1 STRBP DENND1A SCAI RALGDS AGPAT2 SNAPC4 COL5A1 NEK6 RPL7A
Column: 41598_2017_9765_MOESM2_ESM.xls-Sheet1-Unnamed_97
Caption: containing all the data used to prepare this figure is found in Supplementary Table **2**  Supplementary Table 2

Genes (71): AK8 TM9SF3 ZBTB6 CACFD1 COL5A1 SURF4 INPP5E ADAMTS13 RPL7A RC3H2 LHX2 RALGPS1 BRD3 SNAPC4 DBH DAB2IP SLC2A8 STRBP PMPCA STKLD1 AGPAT2 MVB12B GPSM1 SURF2 PBX3 SEC16A RABGAP1 RAB14 RXRA MED22 FBXW2 MRPS2 MYMK PPP6C ZBTB34 STOM SLC2A6 SCAI DENND1A ADGRD2 OLFML2A SARDH OLFM1 SURF6 GFI1B PPP1R26 ANGPTL2 RABEPK TLL2 DIPK1B NEK6 GARNL3 GBGT1 VAV2 MAPKAP1 EGFL7 PSMB7 ZBTB43 GTF3C5 RPL35 LMX1B GOLGA1 PDCL SPACA9 SURF1 PTGS1 TSC1 CRB2 GAPVD1 CEL NR5A1
Column: 41598_2017_9765_MOESM2_ESM.xls-Sheet1-Unnamed_98
Caption: containing all the data used to prepare this figure is found in Supplementary Table **2**  Supplementary Table 2

Genes (97): SURF4 RAB14 GPSM1 SNAPC4 SEC16A CACFD1 C5 MED22 ZBTB34 ANGPTL2 GAPVD1 EGFL7 LMX1B LHX6 NEK6 GPR21 RALGDS QSOX2 NOTCH1 PPP1R26 AK8 KCNT1 SCAI ZBTB26 HSPA5 PMPCA WDR38 GTF3C5 UBAC1 RBM18 MVB12B GBGT1 DNLZ STOM SURF1 ZBTB6 INPP5E RABGAP1 WDR5 RALGPS1 LHX2 AGPAT2 DBH ADGRD2 NDUFA8 CCDC180 MAPKAP1 MRPS2 SURF2 TSC1 CEL COL5A1 CARD9 TTLL11 RPL7A PSMD5 ENTR1 GSN PPP6C GOLGA1 CNTRL PSMB7 OLFML2A DENND1A CAMSAP1 GFI1B ARPC5L NACC2 FBXW2 MORN5 CUTA SLC2A8 VAV2 CRB2 ADAMTS13 GARNL3 SARDH SLC2A6 STRBP PBX3 PTGS1 STKLD1 LHX3 OLFM1 RPL35 ZBTB43 NR6A1 BRD3 DAB2IP RABEPK RC3H2 RXRA SURF6 MYMK DIPK1B TRAF1 MRRF
Column: 41598_2017_9765_MOESM2_ESM.xls-Sheet1-Unnamed_99
Caption: containing all the data used to prepare this figure is found in Supplementary Table **2**  Supplementary Table 2

Genes (94): REXO4 ZBTB34 PSMD5 CEL SNAPC4 MRPS2 CRB2 RABGAP1 COL5A1 TRAF1 BRD3 SLC2A8 SURF2 AK8 SURF4 RAB14 SURF6 MRRF INPP5E PPP1R26 DBH PBX3 TTLL11 LHX3 ENTR1 MVB12B PPP6C PHF19 MED22 SCAI ZBTB6 DAB2IP ADGRD2 ZBTB26 NOTCH1 CARD9 RBM18 ARPC5L RC3H2 EGFL7 PDCL GSN LHX6 MORN5 CACFD1 SLC2A6 DENND1A MYMK PSMB7 OLFML2A STOM CNTRL WDR5 ADAMTS13 RPL35 GTF3C5 DIPK1B HSPA5 LHX2 GPSM1 WDR38 SARDH MAPKAP1 TSC1 FBXW2 FAM163B QSOX2 ANGPTL2 RXRA PMPCA KCNT1 RALGDS NEK6 C5 RABEPK SURF1 GBGT1 RALGPS1 GAPVD1 NACC2 CAMSAP1 ZBTB43 STRBP SEC16A GFI1B RPL7A ADAMTSL2 AGPAT2 PTGS1 NDUFA8 OLFM1 GOLGA1 UBAC1 GPR21
Column: 41598_2017_9765_MOESM2_ESM.xls-Sheet1-Unnamed_101
Caption: containing all the data used to prepare this figure is found in Supplementary Table **2**  Supplementary Table 2

Genes (94): STRBP QSOX2 DBH MORN5 KCNT1 HSPA5 GOLGA1 TTLL11 SLC2A8 RALGPS1 ZBTB34 MAPKAP1 SLC2A6 RC3H2 RBM18 NACC2 DAB2IP RALGDS PBX3 RAB14 COL5A1 REXO4 SARDH ANGPTL2 MYMK GAPVD1 LHX6 SCAI RXRA ZBTB26 CACFD1 ENTR1 ARPC5L PSMB7 RABGAP1 PMPCA EGFL7 GTF3C5 DIPK1B NR6A1 RPL7A SURF2 SEC16A FAM163B AGPAT2 SURF6 INPP5E PTGS1 ZBTB43 UBAC1 ZBTB6 CEL OLFML2A ADAMTS13 MRRF LHX2 MED22 PSMD5 DENND1A VAV2 GFI1B STOM GPR21 SURF4 CARD9 ADGRD2 WDR5 ADAMTSL2 SURF1 GSN PPP6C FBXW2 SNAPC4 PHF19 PDCL PPP1R26 GPSM1 TSC1 MVB12B GBGT1 NEK6 NDUFA8 BRD3 NOTCH1 TRAF1 OLFM1 CNTRL NR5A1 LHX3 AK8 RABEPK CAMSAP1 C5 RPL35
Column: 41598_2017_9765_MOESM2_ESM.xls-Sheet1-Unnamed_102
Caption: containing all the data used to prepare this figure is found in Supplementary Table **2**  Supplementary Table 2

Paper: PMC5571153 (part 3 of 3)
